Paper: PMC9864918
Source: Rummagene, which extracts columns of genes from supplementary tables. Genes are given as human symbols even where the study used another organism, and not in the table's order.

Column: jpm-13-00150.nxml--Gene_Symbol
Caption: (Figure 7B). The top 20 significantly hyper-up genes based on foldchange are presented in **Table 3**  The top 20 significantly hyper-up genes based on fold changeMMP1CATG00000043842.1CATG00000091932.1SLC11A1OPRM1C21orf62CATG00000115972.1HTR3ECATG00000032515.1RANBP3LFOXS1SLC35G3SYT1C20orf96BMP4CATG00000034878.1CSRP3CATG00000049961.1HMOX2CELA1
Genes (14): C20orf96, HMOX2, OPRM1, EPCIP, HTR3E, SLC35G3, CSRP3, SLC11A1, BMP4, MMP1, SYT1, CELA1, FOXS1, RANBP3L
